Paper: PMC10230836
Source: Rummagene, which extracts columns of genes from supplementary tables. Genes are given as human symbols even where the study used another organism, and not in the table's order.

Column: bjmg-25-2-bjmg-2022-0018.pdf-1-Gene_Symbol
Genes (21): FLNB, WDR19, TRPV4, CHST3, COL11A2, SLC35D1, INPPL1, DDR2, DYNC2I2, TRIP11, FLNA, SLC26A2, COL2A1, HSPG2, FGFR3, WDR35, COL11A1, IFT80, PTH1R, NPR2, NOTCH2

Column: bjmg-25-2-bjmg-2022-0018.pdf-2-Unnamed_1
Genes (23): EBP, PTH1R, LBR, PCNT, SLC29A3, DHCR24, SOX9, LIFR, COL1A1, CLCN7, FAM111A, PEX7, TCIRG1, FAM20C, ROR2, LRP5, AGPS, PTDSS1, NSDHL, FGFR2, ARSL, GPC6, SHOX
